Paper: PMC10908100
Source: Rummagene, which extracts columns of genes from supplementary tables. Genes are given as human symbols even where the study used another organism, and not in the table's order.

Column: 13020_2024_912_MOESM3_ESM.xlsx-Supplementary_Table_3_List_of_a-Symbol
Genes (75): MT-CO2 SLCO1C1 ALOX15 ADH1C MT-CO3 SLC10A2 GSKIP SOD1 CYP7A1 COX6B1 COX7C CES1 HHEX C3 SLC10A1 GNAI2 FPR1 MTHFD1 ELAVL1 SORBS2 COX6C PCTP EHD2 SEC14L3 SLC23A2 COX7B CASP8 CISD1 HK1 NR0B2 APOH ITGA5 COX6A2 CEL SLCO1B1 NCOA2 AKR7A2 GPBAR1 ABCB4 BID COX5B SLC22A24 ABCC4 COX8A SLC51A ADSL FABP6 RAB5A ESRRG CD1C NR1H4 ABCB11 RAB12 ALOX12 NCOR1 COX7A1 BLVRA UGT1A3 NCOA1 PLA2G1B NLRP3 AKR1C2 ELOC PPP1CB SLCO1B3 ABCC3 FGF19 NR1I2 COX4I1 NR5A2 IGK SLC51B FECH COX5A MT-CO1

Column: 13020_2024_912_MOESM4_ESM.xlsx-Supplementary_Table_5_Drunkenne-Symbol
Genes (9): ADH1C RXRA ADH1A NR1H4 ALDH2 ALDH1B1 ADH4 CAT ADH1B

Column: 13020_2024_912_MOESM5_ESM.xlsx-Supplementary_Table_4_ALD-assoc-Symbol
Genes (34): ESR1 TLR3 BMAL1 SNX10 RTN4 NR3C1 NR1H4 ICAM1 RGN CYP2E1 IRF3 PRMT1 CNR2 IL10 CD14 ADORA1 SIRT1 SOD1 CCL2 CNR1 MCAT CAMP ALOX15 MANF PPARA RIPK3 TNFRSF1A IL6 NFE2L2 CAV1 TLR4 MYD88 STAT3 TNFRSF1B
